Paper: PMC7809745
Gene lists read by software from the paper's tables and supplementary files (Rummagene). Names were converted to human gene symbols, whatever the organism studied; row order is not kept.

Column: 12906_2021_Article_3210.nxml--Name
Caption: parameters, significant targets with the higher degree is summarized in Fig. 5 and Table **2**  Topological parameters for key targets of RA-SLE-ADR (Top 10 by degree)IL6STAT3TNFVEGFATP53MMP9CCND1PTGS2IL4IL2
Genes (10): CCND1, IL2, IL4, IL6, MMP9, PTGS2, STAT3, TNF, TP53, VEGFA
